Gene lists read by software from the paper's tables and supplementary files (Rummagene). Names were converted to human gene symbols, whatever the organism studied; row order is not kept.

Genes (5): GAPDH, NPY, BLNK, OXTR, FGF12
Column: DataSheet_1.docx-1-Gene_target
Caption: there were no significantly different in postmortem interval (PMI) and brain pH (26), see **Supplementary Table 1**  Click here for additional data file

Genes (93): ZCCHC12, ID2, HSPA6, RAB3C, CDC42SE2, TRIM23, C5orf22, TIMM17A, FGF12, ADM, IFITM3, IFITM1, ANKRD37, SSTR1, BCL6, CRHBP, RNF14, ORC5, RANBP2, ITGA4, SMIM43, SEMA3E, SLC32A1, CHGB, FLT1, RSPO2, EPHX4, BLNK, GFM2, GADD45B, ARHGAP36, AMPH, OXTR, S100A9, MAFF, HILPDA, EEF1E1, ACVR1C, MT1X, GABRA5, EFCAB3, SNAP25, RGMB, DNAJB1, CHM, HBA1, SLC17A6, CEBPD, CX3CR1, GAD1, TAC1, DDIT4, HMGCLL1, NECAB1, IFITM2, TUBB6, RRAGB, SST, APOLD1, PLA1A, SLCO4A1, ANGPTL4, KCNIP2, P2RY12, PIGX, PVALB, RIT2, TMEFF2, HBB, MYT1L, ZNF385B, RAB6A, CD163, S100A8, PKIB, P2RY13, SYN2, NPY, SRGN, YBX3, TMT1B, DNAH12, ZNF208, AP1AR, CDKN1A, PENK, G3BP2, SYNJ1, MKNK2, CCK, BAG3, HSPB1, ZNF638
Column: DataSheet_1.docx-2-Gene_names
Caption: there were no significantly different in postmortem interval (PMI) and brain pH (26), see **Supplementary Table 1**  Click here for additional data file

Genes (16): HILPDA, SERPINA3, HSPB1, S100A8, IFITM3, MT1M, SLC14A1, APOLD1, BAG3, DDIT4, S100A9, ADM, MT1X, CHI3L1, RAB12, CNTNAP2
Column: DataSheet_1.docx-3-Gene_names
Caption: there were no significantly different in postmortem interval (PMI) and brain pH (26), see **Supplementary Table 1**  Click here for additional data file

Genes (46): BAG3, TUBB6, ADM, ZNF385B, MT-ND6, OLR1, BLNK, CDKN1A, DNAJB1, SIK1, IRAG1, BCL6, GPR34, HBB, PCSK1, APOLD1, KCNAB1, RASD1, SERPINA3, CEBPD, ART3, TH, CX3CR1, HSPB1, S100A8, CAMK2N1, GAD1, ANGPTL4, SLCO4A1, SNAP25, FAR2, PTPN20, P2RY12, ARRDC3, DDIT4, FCGBP, RAB3C, SYNJ1, GADD45B, DRD1, NPAS4, MOXD1, MAFF, HILPDA, SLC10A4, P2RY13
Column: DataSheet_1.docx-4-Gene_names
Caption: there were no significantly different in postmortem interval (PMI) and brain pH (26), see **Supplementary Table 1**  Click here for additional data file

Genes (7): HSPB1, APOLD1, HILPDA, BAG3, S100A8, ADM, DDIT4
Column: DataSheet_1.docx-5-Gene_symbol
Caption: there were no significantly different in postmortem interval (PMI) and brain pH (26), see **Supplementary Table 1**  Click here for additional data file

Paper: PMC9380889
